Paper: PMC11077643
Gene lists read by software from the paper's tables and supplementary files (Rummagene). Names were converted to human gene symbols, whatever the organism studied; row order is not kept.

Column: ADVS-11-2307263-s002.xlsx-S2_-_Gene_sets-Unnamed_1
Genes (266): RBM15 DKK1 GKAP1 PGPEP1 ZNF764 CAAP1 SQOR KDM6A BMP2K RBM48 ADAM8 DARS2 OTUD3 APOM AMMECR1L HARBI1 BMPR2 DNM1 ZDHHC23 CORO1B EID3 SMAD1 FBXO38 IQCK IMPACT CYBRD1 NOPCHAP1 KLHL17 RNFT2 MYO9A NCAPG SLC49A4 AKR1C1 VGLL1 FBXO6 CHAC2 PLAT PDAP1 FGFR4 HOXB3 H2AC8 SLC45A3 LRIF1 VTI1A RPS6KL1 DENND6B BTAF1 UTP20 SYTL4 TXLNG KDM3B PEX39 GOSR1 SRFBP1 SKA1 PRKAR2B PHF10 PTBP2 DUSP2 CPNE3 MISP3 GDAP2 COCH TSKU ACTR6 C6orf132 SACM1L RPSA2 ARF6 GFPT2 MMACHC PCK2 PLEC PRXL2C RFX2 SYNE4 CELSR1 TRAF5 WNK1 AXL LRRC75B ZNF785 CLDN1 NUDCD2 SNX13 GPX8 PDE4A ITGAV GGA3 RPL39 QRSL1 DENND2C TUSC3 MTNAP1 SFXN2 TRPS1 C1orf116 TTC12 JMJD4 USP30 ADCK1 ZNF79 S1PR2 ITGB1 FBXL16 COPS2 BRICD5 RABGGTB WDR7 PILRB PPHLN1 MID1IP1 FAM110C YES1 RRAS SLC16A2 OAS1 SLC15A3 NBEAL2 ZNF587B NDST2 ARFRP1 BLVRB STRIP2 ORAI3 TYW1B MAP2K4 ZNF281 HSPA6 ZDHHC8 TSTD3P SPATA2L ASL EID1 SNAPC5 SERAC1 SPRY4 WAPL ALKBH3 POGLUT3 PEG10 CCDC134 CFD INTS14 H1-0 ZNF16 TBC1D15 ZBTB2 PAQR7 CA11 MLKL MIEF2 ASB7 HID1 HIBCH MTRFR EVI5L CRADD SECISBP2 ZNF451 TMEM45B MT-ND4L CYP1A1 CNPY4 RAET1L DNASE1 FBXL20 VRK2 AZIN1 C19orf73 MED21 CKB RPS6KA2 GSE1 SHQ1 FA2H RNASEH2C DDIT4 RAD54L GRB7 SENP1 CFAP97 ZFP1 TM7SF2 ADAMTS1 ZC3H6 XRRA1 LRRC75A IFT56 PPP1R3F TTLL7 CREBL2 CEP20 ASTE1 BHLHE41 RABIF STEEP1 ULK4 SLC25A26 JSRP1 SPR ZNF239 AMIGO2 CHCHD6 GPRIN2 WBP4 MNMIP1 DNAAF9 TMEM81 HAPLN3 CLCN5 TNS1 GJC3 CHUK DGKE EFR3A FAM24B TK1 AQP1 REST UFM1 NBPF12 OBI1 CDK2 MT2A UBXN8 NEU3 EFCAB11 MROH6 FAM234A P2RY11 SOX18 H1-2 GPX1 TTC7B TP53I3 RRM2 TRUB1 TSPAN15 PTEN GOLT1B ZNF608 PCSK9 H2BC5 ZNF581 USP53 FAM81A IDS TENT2 RPS27 RNF135 PTPN11 STARD13 MTPN VAX2 PAOX TRMT10B FOXO6 DISP1 ZNF260 CAPZA1 IL13RA1 TRPV6 TRAPPC10 S100A6 UNC13B

Column: ADVS-11-2307263-s002.xlsx-S2_-_Gene_sets-Unnamed_2
Genes (100): ALDH1L2 JMJD1C CEBPB JAG1 PHGDH ARID5A RNF125 ABCC4 CAV1 ZBED3 CTH SCLT1 ACVR1 DDX28 MYC RUMY1 SPIN4 NETO2 LDLRAD3 BUB1 CARD10 ZBTB10 ARHGAP11A SLC7A1 HILPDA ERMAP TSC22D3 KLF2 ATP6V0E2 MND1 DDIT4 EIF4E SLC6A9 OTUD1 TOP2A KLF4 CNTRL SH3PXD2B CHAC1 GALNT3 PSAT1 AHNAK HJURP DEPTOR CGREF1 SMAD7 SIX4 PFKFB3 TNFRSF1A GPT2 GCNT1 MOCOS TPX2 FOSL2 SACS KIF20A CENPF SLC38A2 SPSB1 TAF5 DLGAP5 DUSP5 CERS6 MTHFD1L PIM1 MTHFD2 STIL CENPE TTK NDC80 TSC22D1 PLCB1 BARD1 EIF4EBP1 ARL4D FBXO30 TGIF1 HERPUD1 TRIB3 CDK1 JDP2 NDRG1 ARHGAP22 ASPM SLC7A11 TMEM154 B4GALT6 SYBU DNAJB9 VLDLR HMOX1 HSPA1B PCK2 ASNS CD274 MT1X LNX1 SEMA3A TANC2 MNS1

Column: ADVS-11-2307263-s002.xlsx-S2_-_Gene_sets-Unnamed_3
Genes (25): DDIT4 PI4K2A TXNRD1 ARHGEF2 MDH1 ACTN4 RPS6KA2 PRDX1 CHAC1 BRD4 PRR11 CALM2 PHGDH MT2A OSGIN1 TNFSF9 PCK2 PLK3 CDKN1A S100A6 SLC1A5 MYCBP2 PRSS8 SLC6A8 NANOS1

Column: ADVS-11-2307263-s002.xlsx-S2_-_Gene_sets-Unnamed_4
Genes (31): LURAP1L SLC7A11 XBP1 SLC3A2 TRIB3 ATF3 VLDLR ZFP69B ZNF419 KLHL24 VEGFA SLC1A4 GDF15 SESN2 PCK2 CEBPG TUBE1 GPT2 DDIT4 CHAC1 ATF4 SLC7A5 CBS ARRDC3 TSC22D3 DDIT3 JDP2 ASNS PSAT1 HERPUD1 TXNIP

Column: ADVS-11-2307263-s002.xlsx-S2_-_Gene_sets-Unnamed_5
Genes (104): DUOX2 VDAC2 MAPK1 MYB ULK1 FLT3 CDKN2A DUOX1 CHAC1 GOT1 ACO1 EPAS1 SAT1 ATF3 PEBP1 ATM IREB2 ATP5MC3 SCP2 ELAVL1 ATG3 ACSL4 HRAS ALOX5 ULK2 ALOX15B IFNG BID NRAS HMOX1 ATG13 SNX4 ATG7 YY1AP1 MTDH MIOX ACVR1B SLC1A5 HMGB1 CS TFR2 PRKAA1 MAPK14 CDO1 BECN1 ATG4D GABARAPL2 KRAS NOX1 TLR4 GLS2 EMC2 PRKAA2 ATG5 PANX1 NOX4 TP53 FBXW7 ATG16L1 GABARAPL1 ALOX15 MAPK9 SOCS1 LONP1 CYBB DPP4 ALOX12B MAPK8 NOX5 TNFAIP3 HILPDA ANO6 IDH1 CARS1 WIPI1 NCOA4 MAP1LC3A ABCC1 LPIN1 BACH1 NOX3 ALOXE3 SIRT1 G6PD WIPI2 ALOX12 EGFR ZEB1 PIK3CA DNAJB6 TGFBR1 KEAP1 RPL8 BAP1 LPCAT3 PGD SLC38A1 TFRC MAPK3 ACSF2 TF HIF1A PHKG2 EGLN2

Column: ADVS-11-2307263-s002.xlsx-S2_-_Gene_sets-Unnamed_6
Genes (61): HIF1A MUC1 AKR1C1 BMAL1 SCD AKR1C3 CA9 NFE2L2 ATF4 CHMP5 TP63 SLC40A1 FH PROM2 AKR1C2 CISD1 ACSL3 PLIN2 CDKN1A SLC7A11 HSF1 FTMT FANCD2 SQSTM1 PML ENPP2 NF2 SESN2 HMOX1 BRD4 CAV1 STAT3 MT1G MTOR CBS CD44 NQO1 TP53 JUN PRDX6 HSPA5 TMBIM4 ZFP36 NFS1 LAMP2 FADS2 AIFM2 SLC3A2 OTUB1 RB1 CHMP6 SRC GPX4 VDAC2 HSPB1 FTH1 GCH1 HELLS ISCU CISD2 GCLC

Column: ADVS-11-2307263-s002.xlsx-S2_-_Gene_sets-Unnamed_7
Genes (104): NFE2L2 ATP5MC3 MAPK14 KLHL24 XBP1 TRIB3 AURKA TFAP2C NGB TXNIP TF SLC2A1 YWHAE RIPK1 PTGS2 HBA1 EIF2AK4 CBS CXCL2 PRDX1 GPX4 HMOX1 ATF3 HAMP SLC2A14 CAPG HNF4A ALOX15 AGPAT3 RELA NNMT SLC7A5 EIF2S1 GDF15 GABPB1 ARRDC3 GPT2 VLDLR SLC40A1 PCK2 ATF4 SLC1A4 LURAP1L GPX2 SLC2A12 ELAVL1 SESN2 OXSR1 PLIN4 ASNS ALB MT3 MAFG NOS2 ANGPTL7 TXNRD1 HMGB1 VEGFA FTL HAVCR1 IREB2 ATP6V1G2 HERPUD1 RGS4 ACSF2 DDIT4 BNIP3 FTH1 RPL8 SELENOS ALOX12 DUSP1 ZFP69B HSD17B11 UBC HSPB1 SLC2A8 DRD4 IL33 ZNF419 SLC3A2 PSAT1 NCF2 STEAP3 SRXN1 IL6 TFRC SLC2A3 SETD1B TSC22D3 DRD5 MAP3K5 STMN1 TUBE1 CEBPG RRM2 ALOX5 DDIT3 SLC7A11 HIC1 SP1 JDP2 SLC2A6 CHAC1

Column: ADVS-11-2307263-s002.xlsx-S2_-_Gene_sets-Unnamed_8
Genes (40): SLC11A2 STEAP3 ACSL5 SLC40A1 ACSL4 GPX4 PRNP SAT1 MAP1LC3A ACSL3 TP53 SLC3A2 PCBP1 TF LPCAT3 ACSL1 FTL GCLC ALOX15 MAP1LC3B FTMT SAT2 HMOX1 ACSL6 CP NCOA4 CYBB MAP1LC3C FTH1 GSS ATG7 VDAC2 SLC39A8 ATG5 VDAC3 SLC39A14 GCLM PCBP2 TFRC SLC7A11

Column: ADVS-11-2307263-s002.xlsx-S6_-_Primers-Supplemental_table_6_-_Primers_used_in_this_study
Genes (29): OSGIN1 XBP1 DDIT4 TMEM154 SPIN4 ARHGEF2 PHGDH PCK2 SLC6A9 GARS1 CASP3 MT2A SCD SLC7A11 PRR11 ERMAP CHAC1 VLDLR SLC1A5 ASNS MITF HMOX1 JDP2 NDC80 CALM2 TXNRD1 SLC38A2 PDAP1 TRIB3
